Paper: PMC9077697
Gene lists read by software from the paper's tables and supplementary files (Rummagene). Names were converted to human gene symbols, whatever the organism studied; row order is not kept.

Column: RA-008-C7RA13121F.nxml--Pattern
Caption: slab model. The calculated surface energies of the nine surface structures are shown in **Table 2**  Calculated surface energies (γ, in J m−2) of various hydroxyapatite surfacesF1F2F3F4F5F6F7F8F9
Genes (7): ATP5PF, F2, F3, F5, F7, F8, F9
